Source: Rummagene, which extracts columns of genes from supplementary tables. Genes are given as human symbols even where the study used another organism, and not in the table's order.

Genes (938): ID2 SUMO1 CSK FGF2 MUCL1 GSTO1 SMARCA2 SNRK TNFAIP6 NOTCH1 ABLIM2 ACTC1 FBXO44 TP63 CCL2 AMELX NCOR1 FZD9 APC MST1 ETS2 PIWIL2 FOXM1 OLA1 CR1L MRGPRX1 GNAQ CRY1 MED28 GNAI2 LPXN CSF3R CDX1 SOX4 PRKCA HTR2B ILKAP MMP14 RASSF1 VTN BCL2L11 GHRH HMGA1 PKN1 BMAL1 SOCS1 IL1B LDLR TLR4 SULF2 CHRM4 REN NPS JUNB RNMT CLCA1 DICER1 BIRC5 PPP3R1 RUNX2 STAT6 IL11RA ESR1 NPC1 MYOCD SERPINE1 CRH RPS6KA5 AGT F7 ABRA RRAD CSF1 LIPE CD244 IHH SOCS3 SCN1B ATXN1 MAPK8 LGR6 ZNF467 RING1 PTGES EP300 GNG2 MSX2 BMP7 SLC27A1 TGFB3 PSEN1 MYB TWIST1 GATA6 RAP1GAP CXCL10 PPARGC1B RDH16 RGS19 PELP1 CDKN1A POU4F3 URGCP VAMP3 CLEC11A RLN2 PER2 RALGDS CHUK SP2 ARNT2 FN1 BMP2 KAT2A KREMEN2 TCF7 PURB BDNF RELA MMP9 ADAM10 MGP ATP2A1 MPP3 GNA15 ZFPM2 MSC UPF2 DAB2 LIF HDAC3 PPARG IFNG TLR2 SPIB NCOA1 RHOA FGF12 FASLG HCAR2 EIF3E EWSR1 NPPA TRIM23 CSNK2B HEY2 IKBKB PTPN23 SETD2 BMPER YY1 SPI1 EGF FOXF2 YY2 IL13 CCN5 OXT FGF9 PBX3 GNRH1 EXOC5 PPARGC1A INS WNT3A MYL11 MYD88 NOP58 PRRX1 PRKCG BMP4 IL1A POMGNT1 CTNNBIP1 TNKS2 ADCYAP1 SP1 SRF RBBP8 F2RL3 SOX11 S100A9 CD28 MAPK3 AFP KRAS FGFR4 GATA4 TNIK B4GALNT1 MMP1 AR PIAS1 RHOJ HMGB2 TNF KLHL2 MUC4 ZMPSTE24 KCNIP3 ADRA1D SOX10 FOXO4 EIF4EBP2 GPX1 DEF6 MAPK8IP1 GDF15 GPER1 HTT RUNX3 CDC25B GRP FOXO3 GLI3 FBN1 C5AR1 RXRA BAG1 EDN3 PRKDC MYBPC3 MED16 HBEGF KDM1A BHLHE40 PPIP5K1 TRPM3 TGFBR2 STAT5A TEAD2 MAT2B GALNT3 ARHGEF17 CD38 CCDC80 MITF NFAT5 IGF1 RPS6KB1 VCAN CTNNAL1 TMEM119 DUSP1 SLC15A4 EXOSC10 NPVF CTF1 POLR2A HGF BRAF MAP3K3 TSC22D3 FZD8 NSD3 GALR1 PRKG1 ADCY2 CERT1 TEX11 ABLIM1 SMAD4 MFGE8 SERPINF1 RPS6KA4 ANO1 AGTR1 HRAS MAD2L2 MCF2L CMTM6 NOTCH2 KLHL21 PDCD5 RPS6KA2 F10 HMGN2 PAK2 PIK3CA ZIC2 AGAP2 CSHL1 PPP5C GCNT1 PPP3CA WNT5B FGF14 ATE1 VENTX SEMA7A CPA3 DAPK3 H1-5 MTA3 ELK3 NOTCH4 SHC1 PLAU ITIH5 VAX2 ELAVL1 NR1D1 AXIN1 FOXA2 TRPC6 UBE2D3 CHRM1 ROCK1 KITLG SIM1 METTL1 C1QL1 CCDC62 IGFBP4 HIF1A BRD2 GTPBP4 FBXO31 IL24 EIF4H MAPT ST8SIA1 EIF4E CCK NRG1 NASP AKAP13 PRDM1 CRY2 SFRP4 HDAC4 CCKAR SNAI1 MAPK7 NKX3-1 CXXC4 TREX1 GHR CYP21A2 KIFAP3 MYC OGT BGN NR4A3 SOX17 TAX1BP3 DIO2 TCL1A CEBPD S1PR2 OSM TBPL1 MDM4 PRKAA2 FGF19 PIN1 HOXA4 CFB TCF25 EPAS1 RAB11FIP3 FAS PTHLH ARHGEF11 WBP2 ELK1 CIC IRS2 ERBB3 IL27 ITGA5 ALDH1A2 PTGS2 LCK NFKBIA DRD1 GTF2I ERBB4 HOXA9 TEAD3 ICAM1 IRAK3 ELL SPTBN1 MAOA SCIN GABRG2 ZBTB16 FRS2 S100A8 OTX2 YAP1 FOXF1 ABI1 AMOTL2 TRPS1 NR1D2 PDGFRB SLC39A4 RORC TMEM184A ITGB2 GIPC1 CDC42 HEXIM1 TP73 MGAT3 PER1 WNT1 MGAT1 ITGB3 CINP MAP3K1 C5 FLI1 SNAI2 PMS2 PML HTATIP2 FOXP3 AMOT MGAT5 LAMA2 INTS11 NMB F2 PRKCB MAP2K3 STUB1 SOX2 APBB1 DMD SPZ1 SUPT16H GLIPR2 PTPRF SPDEF DPH1 WNT4 IL1R1 TH INHA IL11 FOXL1 MTA1 MYCN APP CXCR4 ACTN4 GNA13 PRKAR2B RHO OXTR FHL2 HCRT AHI1 TLCD3A ITGA9 CCDC88C WNT5A PTH CSF2 MAFB SMARCA4 KLF5 TGFBR1 JAG1 BAALC SOAT1 GAST XRN2 RPRD1B IGFBP5 U2AF2 CSNK1A1 NOTCH3 IPMK NR3C1 RAMP3 STAT1 INHBA ABLIM3 PLAG1 KLF4 PDGFC CMTM4 ESR2 PLCG1 FGF7 MSTN ADAM17 IL16 PCDH17 DGCR8 MAP1B ILF3 HAND2 H1-3 SUB1 DMP1 GSK3B IRF2 FBXO25 SFRP1 NDUFAF3 LLGL2 CUX1 CTNNB1 RASSF7 RARG STMN1 NKX2-1 DACT3 SSTR2 TNNT2 VEGFA SERTAD1 EHD3 IK MYOD1 NAGLU EPHB1 PTTG1IP RNF181 ANKS1A GLI1 GCLC VDR PPY WNT7B CYP2C9 NR5A2 SP3 ZNF140 NREP HDAC1 F2RL1 ITGB1 ARHGEF2 GATA2 COL9A1 RNASEL VAV1 MEF2D HOXD3 ZMIZ2 SPARC GATA1 CSF3 PPARD CFD NCOR2 HNF1B CCN4 RUVBL2 RETNLB CCR2 SBDS EIF2B5 CCNDBP1 GAD1 RAB7A GRAP RGCC SNAP23 PFKFB1 STAT5B ORAI3 HSPB7 GNB1 GFRA1 GH1 CHMP3 ALOX15 IL10 EPCAM TRIM72 MAP2K6 AHNAK TEAD1 TLR9 NFIA MAPK14 GFRA2 VHL MAP2K5 PKM BARX2 CREB1 TARDBP CHRM3 HNRNPL RXFP1 ADM2 ZFYVE9 OSTF1 CDKN2A TGFB2 STAT3 LCAT H1-2 H3C14 GCLM DLAT DNMT3B ELOVL3 MEN1 HOXB8 BCAR1 NAB1 CREM AMOTL1 IFNB1 HNRNPLL DKK1 ITGA11 FGF1 PES1 HEYL IDH1 SLPI ARID5B CHI3L1 TFEC RET ATF1 KDM3B LEP RXFP2 OLFM2 TSC2 IRF9 PDHA1 RAB5B ARHGEF28 NMRAL1 PTPRU ADRA1A OSTM1 MAML1 FREM2 KL RAF1 NSD1 ATP1A2 TNFRSF11B FOSB GRN PTGER4 F2R ATF2 DLL1 ACVR1C APOE LEF1 APLN VAMP7 MRTFA TASL GHRHR GUSB EOMES GPS1 TGFB1 NOS1 RORA DLG3 AKAP5 FOXA1 KCNJ2 WNT6 ERBB2 PTOV1 ADRA2B WAPL CNR2 TOR2A GATA5 PDGFRA GPHA2 KLB ANGPT1 GALNT6 NRAS OMG IL5 AGR2 REM2 MDK IFNA2 SMARCE1 AKT1 NCOA3 PDZD11 PPP1CA MAP2K4 UBTF SPHK1 CDH3 GREM1 PKD1 RAC3 VEGFB SLCO1C1 CRIPTO CCR1 KIDINS220 PTPN11 IL6 TNFSF11 KCNJ12 LRP6 WDR5 CAMKK2 PCDH11Y CTSB MEF2C TBX5 SCN7A FAF1 BTRC FOXO1 DNAJB4 UBA1 PTPRC MGAT4A BMP10 JUND CHADL DIO1 YWHAB FNDC3B IGF1R MRTFB IRS1 NGF PSMD14 BPIFB1 NUPR1 LYPD6 XIAP NDST2 MEIS1 GZMB BCL6 SRPK2 ARF1 DKK4 BCLAF1 NCK1 TM7SF2 ACP1 IRF1 HDAC5 PITX2 ZHX2 IL6ST TRIM37 DNMT3A NFATC1 FOXC2 MEMO1 CNTF AZGP1 CALCR TLR3 CHCHD10 ITGAV WNT11 ANXA6 MYOG PRL RPS4Y1 S1PR3 PRKN IL17A MYH11 PPP1R1B MAPK1 AGER NIBAN2 CFI KREMEN1 AREG ARHGEF12 ADRA1B WNT7A GFUS NF1 MST1R FGFR3 RC3H1 SSRP1 MYZAP SOD1 PRKCE EIF4EBP1 FBXO4 NTRK2 UCN MAPK12 ELK4 F3 CDH2 AZIN1 CALCOCO1 IL3RA BARX1 ID1 IL3 TP53 CMYA5 IL1RN DYSF KCNA1 SYVN1 TOB2 HEY1 DUSP5 KISS1 UTS2 BATF2 SMAD3 CXCL12 CTSG GRIP1 HNF4A PDGFB CDK5R2 IL4 SP110 PLK1 H1-1 HSD11B2 HMOX1 RTKN GNA12 PLAC1 CREBBP ZBTB17 MET BCL3 EGFR RAC2 THRB ACTG1 EPGN TLE1 ESRRA ARAF BCAN GPC3 GPC6 VIP ARHGEF1 AHR CHRM2 EBI3 PGR JUN PLAUR TEAD4 GPHB5 TFAP4 FANCC PTK2 RPLP0 GRK2 ZNF281 PLEKHA7 KDM3A ATM COP1 IL2 SLC1A2 PTH1R WWTR1 SH3TC2 SOX9 SRGAP1 SOX6 PAX5 SAFB2 MAPK8IP2 SEMA3D TRIM54 HOXA5 PSMB11 CWH43 NHERF2 SMAD7 DKK3 UBE2V1 RBPJ RAC1 PTTG1 PVALB AKIRIN2 CDK20 NCOA2 PDE3A EIF2B1 PAGR1 DDX5 EIF2AK2 APEX1 ATAD2 PTPRCAP ARRB2 THRA EGR1 PLG NR0B2 HRG GDF11 NFKB1 BRD4 C1QA PTPN22 IFNA4 NTRK1 PTCRA TRH ERN1 FREM1 AIF1 MAPK11 IL10RA AVP NID1 FOSL1 VWF IKBKG KNG1 MAP2K1 ARID1B ADRB3 EDN1
Column: JCSM-16-e70110-s001.xlsx-Table_S4-Table_S4_Upstream_regulators_sorted_by_p-value_Chemo_vs_Tumor_bearing_both_on_a_standard_diet

Genes (733): XIAP STUB1 MMP9 PPP3CB AKAP13 TEC BAG6 RAF1 CSF3R SRC HCAR2 MEF2C GAD1 SMYD2 MET HIC1 EEF2K PTPMT1 HMGN1 HOXD10 SMAD3 STAT4 CALCA F2RL3 CIC APC S100B RASSF5 DSCAML1 MYCBP2 FGFR3 ELAC2 DYSF ZFYVE16 GFI1 PDIA4 SLC22A5 IRX1 MYOCD SNCA EVC SYF2 VLDLR COL1A2 GPS2 SMARCA5 TLE1 PTPN3 RLIM RB1CC1 GIPC1 IL1R1 BMPR1B SRCAP PRKG1 S100A4 NRDE2 SRF STAT5A ZBTB7C CSF1 SKI IL4 PTHLH SP2 RACK1 HDC DSCAM GDF15 SP1 ING5 MAPKAPK2 BTK HLTF GCLM PPM1D NBEAL2 CCND1 GRAP ENTPD2 LYL1 TRAF3IP2 USF1 TGFB1 BRD7 USP7 RAMP3 PNN WNT3A ACP1 DDX5 ITK BRD4 SHC1 ZNF282 WNT1 NME1 ARHGAP1 HOXA10 RAB5B PRKCB YY1 DHX8 BOP1 EPHB1 AGT ACTN4 CKAP5 NCOA2 KIFC1 BATF2 BCOR PNPLA8 BNIP3L CDK9 AMOTL1 ITGA3 FBXW8 GAS6 FYN ARHGEF28 PSMD10 STRAP ING2 CARM1 GPHA2 U2AF2 UBE2E1 PDGFRA BMX ENG GDF10 GNAS OSTM1 FAAH TP53 ACVR1B RAC1 ZNF451 GNPAT MEN1 PRKAR2B CDK5R1 RUNX1 ROBO3 FGF2 KDM1A ITGB1 CTR9 TYROBP EXOSC10 IL2 CDKN1B NFKB2 NKX3-1 IL13 OLA1 NTRK2 ACER3 FICD CHUK ZBTB49 ALK COL4A3 MGAT5 NRAS TRPS1 DPYSL3 SYK LMNA SUFU PSMB11 OR51E1 CRTAP RNF43 HIF1A ITGA5 SLC29A1 ELK3 FANCC HPGD GATA3 CD9 TGFA AFP PIAS2 APOE TGFB2 ODC1 TEX11 LEPR FERMT3 RYBP TLR4 ETS2 C1QL1 RPL37 NUCLEOLIN GNL3L ACTL6A HRAS MUC4 BMP2 AGRP CBL SPHK1 KHDRBS2 IPMK HNRNPL SPHK2 SREBF1 NTRK1 PLCG1 SMARCA4 RHOC TBX21 EPCAM ARID1B LETMD1 NOS1 EBF4 IL10 HOXA9 SCN1B TOPORS CYBA GSK3B GCNT1 ETS1 ELOVL3 DNAJB4 ARMC10 IPO9 OMG IGFBP5 BAG1 CCN3 RGS18 ATG12 ATP1A2 DICER1 N4BP2L2 HDAC4 FOXG1 CDKN1A NBN GNAQ CCNI CREB1 B9D1 SCN7A TLR2 FH UBR5 DDX24 AMOT CSK CFLAR MAPK8IP2 ZBTB16 CCL2 UBE2V1 BCL2 CHADL SPI1 MYD88 MAPK11 THRB RANBP9 SOAT1 NOC2L AMOTL2 IFT20 CBX2 ID2 FBXO25 ADAMTS18 CELA2A F2 WDTC1 VHL MAPK13 RASSF1 POU4F1 TMOD1 IGF1R PTGES TERF1 PPP2CA CUL4A ESR2 SCIN RANBP10 DAXX SNAI1 ACVR2B RHO BIRC5 ELK1 SOD2 ZNF148 PRKDC JAK2 POR NKX2-1 FGF14 IDH3B ANKS1A CXCL10 LPIN1 ZNF106 ERBIN PAX5 IL7 TFAP2C FOXO3 COLQ CHRM3 MESP1 GLI1 PCBP4 ADA MAPT DACH1 ING1 DKK1 BDNF NPVF ELF1 GRPR TP63 NFKB1 IFNG L3MBTL1 EGR1 MSTN PDZD2 FOXM1 NR3C2 ELOA RLN2 HAVCR2 GATA2 SUPT16H NEDD9 STK16 NEK4 ITGB8 CD40 ARHGEF17 MYOG PML HOXA3 HMGA1 IRF2 CX3CL1 CXXC1 ANXA5 GATA1 FERMT2 IL15RA PLK3 SNX17 EGR2 LMO2 TRIM33 BCL2L1 NAGLU AHNAK FUT9 WNT3 STX4 UGT8 SPTBN1 MKNK1 IL15 NR3C1 BAALC ZBTB5 TNFSF11 MAP2K1 HDAC1 HNRNPLL PTGER2 NR1H3 TNFSF9 MYOC AREG SALL2 FN1 RASSF7 TMSB4X NCOA6 DMD NOS2 ELF5 ACOX1 CCT5 GPHB5 TUBB1 TEAD1 PTEN WDR13 BCL6 LCP2 HDAC3 EPGN PGAM1 TIAM1 KLF2 IL33 SPAG9 RETN DYNLRB1 MITF STAT6 YEATS4 IL11RA FEZF1 NEDD4 CSNK1E USP22 TOR2A CHD4 NDST2 PMP22 OSM MEOX2 OTUB1 EXOC3L1 UBE3C ZNF346 ZEB1 HSP90B1 GSTP1 BRCA2 AHR TMEM231 EID2 ZNF202 HTT ZBTB17 TCP1 DGCR8 IL2RG HSP90AA1 OSMR GALR2 CELA1 TAC1 PTPRJ TGFB3 EP300 FAS SOX10 EPAS1 ANLN C10orf71 STAT3 CTBP1 CD40LG MAP2K2 ARHGEF11 KRAS APOA4 BMP4 EEIG1 KAT2B LLGL2 KIF21A CINP PLAU PTK2 SYNM SBDS VTN ITGB3 DYRK1A RNF181 GCLC P2RY2 KCNJ2 RFFL TGFBR1 CDT1 HES6 IRF8 HSPBP1 RARA STAT5B GPC6 INHBB SUPT5H TCF12 RNF11 CPEB2 DCN ZBTB32 JADE1 CERS2 AOC3 SMARCA2 MTA3 SATB1 SNW1 NPS LSS PEX2 CSF2 CBFA2T3 TSPYL2 STAT1 FOXP3 ZBTB8A TOP3A MACROH2A1 AP2A2 SH3TC2 CST3 VPS33B MST1 KLHL40 DNASE1L3 MAPKAPK3 MCRS1 CCL1 NXF1 DYNLL1 NMB CUL9 TP53INP1 TTC5 DUOX2 HRG SKA3 XPO7 CYP7A1 NCOR2 KLF16 SCML2 FGFR4 KIFAP3 CD8A DNMT3A MAP3K1 CCNH EXOSC3 STK11 IL6 NFKBIA PAF1 ROR1 EDN3 TCF7 EBI3 VCAN WWTR1 FANCD2 HAS3 FOXO1 SOX4 TCF21 GABRG2 GAL TCF3 MUCL1 LIPE ZFP36 S1PR2 SFTPA1 PRCC TAX1BP3 IL5 BMP6 HOXA7 GTF2I CALCR MC4R RELA FOSB UIMC1 SMAD5 LDB1 SP3 UBE3A TGFBI FOSL1 HNRNPD TCF7L2 KIF3A KLF10 SMAD4 PRKCQ NOTCH1 FXYD1 SPRY2 GRP POU4F3 TGFBR2 EGFR POLDIP3 RNF20 NAB2 ERBB3 GPER1 JUN ID3 TNC SCARB1 RRM2B CTNNB1 CABLES1 NSD2 TGFBR3 E2F5 CCN1 PRKG2 CDK5R2 FBXL12 USP19 SIT1 TRERF1 ACVR1C NASP KCNE3 PTPRCAP MARK3 IGF1 TNF NSA2 CCN5 TP73 MPL IL1A TGFB1I1 IL1B TRIM63 TBPL1 PTH PTCHD4 CD38 CHRM1 F7 IL16 FGF4 BMP10 PURA SNAI2 TLE6 F3 MDM2 RNF144B PRDM1 ATMIN TAL1 SOX2 PRKCA NRG1 CPA3 CEBPD SNRPA1 RNF126 PARP1 KMT5A UBA1 GADD45G CGGBP1 WDR82 ITGAV EDN1 FKBPL ING3 INTU PRKCD RUNX2 S100A11 GPR17 H1-1 MDM4 VIP SLC13A5 MAGEA4 MMP1 MRTFB RING1 MECOM RHOBTB2 HUWE1 PPY NT5E ARTN MRTFA APP YAP1 LCK CAT IRS1 APLN BTRC EIF4E PLAG1 ZNF467 MYC TRPV4 GFRA1 GIP HDAC5 USP42 IK PMEPA1 SP100 ANTXR1 PHLDA1 EDNRA GSK3A FGF1 RAB11FIP3 BUB3 PGR ELL SLC1A2 CREBBP CSF3 FBN1 TFPI TH GAS1 GATA6 TPH1 CCN2 CEBPA MECP2 RUNX3
Column: JCSM-16-e70110-s001.xlsx-Table_S8-Table_S8_Top_200_Upstream_regulators_sorted_by_p-value_Chemo_with_fish_oil_vs_Chemo_with_Standard_diet

Paper: PMC12620404
